Source: Rummagene, which extracts columns of genes from supplementary tables. Genes are given as human symbols even where the study used another organism, and not in the table's order.

Genes (9): AKT2 HIF1A HSP90AA1 MAPK1 MTOR NFKB1 PIK3R1 PRKCD TLR4
Column: fmed-12-1510271.nxml-Table_2-Target_name

Paper: PMC11908685
